Source: Rummagene, which extracts columns of genes from supplementary tables. Genes are given as human symbols even where the study used another organism, and not in the table's order.

Genes (54): ABCA1 ACAT1 ACSS2 ACTA2 ACTB AHNAK BAG3 BCAR3 BRCA1 BTG2 CALB2 CD33 CDKN1A CEBPB CSPG4 DDIT4 DKK1 DLG4 EREG FHL1 FOXM1 GSN GSTM1 IDS IER3 IL11RA IL4R LMNA LYL1 MAL2 MECOM MSRB3 NFKBIB OLFM1 PCK2 PHF1 PIK3R1 PKIB PLCD1 PLK2 PMP22 PTTG1 RTN1 SCN9A SEMA3A SGK1 SKP2 TAGLN TGFBR3 THBS1 TLR5 TP53I3 TP53INP1 TRIB3
Column: 12920_2015_126_MOESM1_ESM.xls-Sheet1-Additional_file_1

Paper: PMC4534164
